Paper: PMC11645280 (part 2 of 3)
Gene lists read by software from the paper's tables and supplementary files (Rummagene). Names were converted to human gene symbols, whatever the organism studied; row order is not kept.

Column: 41591_2024_3354_MOESM9_ESM.xlsx-Lung_DEGs_Malawi_vs_HLCA_COVID-gene
Genes (2178): HDAC4, ABHD3, LRRC23, SNRPG, RNF38, CRYBG1, ABCA8, H1-4, RNASE1, FCHSD2, CHD9, FIS1, ARHGAP24, ROBO1, KLF13, IFNGR2, OSBPL8, CBLB, SNRPC, ARL4C, RASA2, FTL, ABLIM1, FAM162B, CCDC141, SGMS1, PPARD, ARHGAP9, ANP32B, IFI27L2, TTC3, TBC1D5, SCAPER, COL12A1, CUX1, ROR1, TLR2, OLFML3, TNRC6B, PPP6R3, RNF144B, MPPED2, ATXN7, ATF3, CCNI, RWDD1, FAM120A, ALOX5AP, STRN3, TBC1D14, SRPK2, IFI35, DST, SH3RF3, FLT1, CDYL, RABGAP1L, MKLN1, METTL26, COPZ2, CAPG, GOLGA4, OAZ1, MRPS21, EHBP1, MAP2K5, NCKAP1, COL3A1, LARS1, BSG, CD27, BCL2, LXN, AKAP9, MCL1, RIGI, LDHA, CDC42BPA, MSR1, SUPT3H, DNAJA1, SPECC1L, PPP1R12B, PPDPF, TMSB4X, TPST1, PNPLA8, NOTCH3, ZNF609, PSMB6, OXSR1, SLC49A4, PPP1R14A, TMEM176A, UMAD1, MIEN1, H3-3A, ANXA6, AGPAT4, IL3RA, GRK5, ATP11B, SNRPD3, DYRK1A, ANXA2, INO80D, MZT2A, MZT2B, ADH5, DIS3L2, NBL1, PLXNA2, FHIT, SLC5A3, VAMP8, SLC4A4, MAGI1, SEPTIN11, ZFPM2, TXNDC5, ERRFI1, COL5A2, RANBP9, LRCH1, PPP3CA, RRAD, TRIO, PTN, S100A6, PIM1, NUCB2, DYNC2I1, AMPD3, MAP1LC3B, GBE1, COX7A2, CD7, GLRX, MTAP, YARS1, USP18, CUL3, ITK, OST4, EIF3F, EEF1A1, BBX, CSNK1G1, ZNF438, ADAMTS2, COA6, ARPC2, MBNL2, CYRIB, TRAPPC1, SYTL3, SETBP1, LAMTOR2, NACA, NUMB, CCR1, TRPC4AP, IFIT1, ARHGEF7, CBL, NFKBIA, COX4I1, EPSTI1, TRPC6, COMT, NAALADL2, CDKAL1, VCP, CBR4, TUT7, GNA13, WWTR1, BMP2K, ITGA2, CLASP2, MAF, SVIL, VOPP1, USP15, ST6GALNAC3, SOD2, PLP2, NCAM2, ZFP36L2, SLC16A10, KLRK1, FLI1, SLC4A7, JUNB, UBAP1, CLIC3, BRWD1, CD36, SARNP, CAB39, PSME1, GARRE1, CMPK2, PAN3, PAM, ARHGDIB, POLR2A, ZFY, SCLT1, APOD, CNN2, SETD2, CPE, ZNF644, COX6A1, DDX39B, REPS1, SSNA1, HDAC8, UBB, MCTP2, PSMC5, GIMAP4, IGF1R, BCAP31, RHOA, SEC24B, LARP4B, PPP2R5C, PDGFRA, B2M, FBXL20, ITGAV, RNF7, UBR5, FAU, ATG7, TRAPPC10, CD55, DNPH1, KLRC1, C11orf96, CEBPD, GLS, PCM1, S100A11, PRKAG2, SKIC3, NFATC3, RERE, ATP5MK, SLC25A13, DYNLRB1, SELENOP, RNMT, HIGD1B, NENF, ARHGDIA, SRBD1, KIF1B, ISG20, OAS2, SELL, ATP11A, FMN1, WTAP, ANAPC11, DIP2B, DLG2, RAB1A, PIK3AP1, SSR4, PRF1, ATP1B3, KIF13B, H1-0, BUD31, RFX7, KDM6A, ENTREP1, CDK14, ITSN1, XYLT1, CARMIL1, ARIH1, MUC1, FARS2, QTMAN, H4C15, RNH1, HMBOX1, FBN1, ATP6V1G1, PKM, UBR2, HILPDA, SMOC2, TCEAL4, CADPS2, CD63, CALCRL, C9orf72, POLR1D, FBXW7, RICTOR, OSBPL9, ADGRG6, FOXJ3, NLK, SSB, EFNA5, ADCY4, DOCK4, COX5A, FHIP1A, EVI2B, CD164, MYO1D, GAB2, IL18R1, PPP4C, KDM4C, RAB7A, ATP2B4, VPS53, MARK3, POU2F1, SDC2, CSTPP1, SORBS1, PLIN2, NBEAL1, COX6C, ITM2B, CYBA, LRRC8C, TIMM13, OGFR, ASPH, HDAC9, CHCHD3, KLRC2, PLEK, PDE4D, SH2D1B, SOCS1, KIAA1217, STXBP2, SHTN1, HIGD2A, SH3PXD2B, NCF1, CRIP1, DCN, KCNT2, POLR2I, BTF3, CREB3L2, PHF21A, PHIP, PRH1, CCL3, ZFP36, KDM3A, RUFY3, ELAPOR2, MRPL54, CSTB, PDE8A, EIF4A3, CFL1, AVL9, NCALD, USP34, MRPL57, NOP53, GTF2H5, MITF, ALCAM, COL1A2, DLG1, BLVRA, EPB41L3, COL8A1, FOSB, DIP2A, RIC1, SEPTIN1, NOTCH4, EGFL6, KLHL2, TMEM131, CDH11, TBXAS1, RBCK1, BCL2A1, ERBIN, UVRAG, GZMB, PSEN1, BGN, CLASP1, SGCD, ANK3, AP2A2, ZFP36L1, ULK4, BTAF1, FAM53B, RALGAPA1, FKBP1A, TIAM1, KCNJ15, FAM168A, SLPI, YEATS2, LPCAT1, MNDA, ARPC3, CD8A, NEDD4L, TNFSF10, DAB2, DAZAP2, ANXA11, IL2RB, MYO10, RFX2, S100A12, NFKB1, MYO1E, ELF1, ADK, NLGN1, KRT10, MAN2A1, PCNX1, NT5C2, MYOM1, SIPA1L1, PSMB10, RBX1, PALM2AKAP2, PRKDC, TMBIM6, SEC11A, COL14A1, ACKR1, CACNA2D1, CFD, LDLRAD4, NAV1, STARD13, NFIA, CD8B, ST8SIA4, LSP1, CTSL, GBP1, GABARAP, IFITM2, CD3E, HERC3, TAMALIN, A2M, SOS1, THADA, BMPR1A, AKT3, GYPC, NDUFV2, SOBP, EEIG2, IL7R, HLA-DRB1, NPEPPS, TNIK, CCL8, RYR2, SERPINH1, ANKRD12, ST6GALNAC5, ATF7, PTPRJ, POLR2J3, FTO, ELF2, RACK1, CLIC1, DAPK1, DSCAM, ABR, MCOLN2, SLC2A13, CDK8, TNPO1, RBFOX1, SLCO3A1, DPYD, ESYT2, ETFB, THRB, AQP9, C1orf162, RABGAP1, PSMA5, PLXDC2, PRKACB, IL1RN, ZMYND8, ATP6V1A, CMSS1, HLA-DQA1, RAC2, HCST, TYROBP, IPCEF1, NUP58, WARS1, UBE2E2, LAMA2, NUPR1, FBXO42, TBCK, NDUFC2, ZNRF2, RAD51B, SBF2, IFIT2, NMI, IVNS1ABP, ITGA4, PDLIM2, ERP29, NEMF, PTK2, MGST3, GLCCI1, ST3GAL1, LPL, NEK7, MACF1, ATP5PO, CD83, EML4, WFDC2, UQCR10, CREBRF, NDUFB4, FKBP8, IQCJ-SCHIP1, CELF2, RASSF3, LSM7, ASAP2, PARP1, C12orf57, ABI1, CDC42SE2, MRPS34, FBXO34, TCF7L2, BMPR2, SPTBN1, DENND2B, PDS5B, ITPR1, CLIC5, UBASH3B, GPC5, HSPA8, BCAT1, PFDN5, RIPOR2, EIF3K, COL4A1, SRGAP1, AURKAIP1, TMEM123, RCN3, MEGF9, IFT80, RBM6, CD48, TFPI, TALDO1, SEC61B, RFFL, CAMKMT, SKAP1, MICOS10, ASCC3, UGGT2, BLTP1, SNX14, MAP4, ACSM3, ANKHD1, FGF12, MTMR3, PPM1L, ATF6, MIF, TBC1D15, KDELR1, DMXL2, ATP5F1D, PARK7, CISH, TASP1, SMG7, ARHGAP6, RASAL2, MEF2C, EDF1, EIF1, SLCO2B1, CCL2, VEGFB, ACACA, AKAP6, RAB11A, TPM2, NNMT, PUM1, UTY, IL1RAP, PTP4A1, SSH2, REX1BD, EDIL3, PCSK6, PRKD1, FRYL, PSMB9, MCTP1, CTSW, YWHAE, MAML2, SNX25, ATXN1, ITGB5, FKBP5, CDK2AP2, THSD4, RNF181, BMERB1, GAPDH, ATP13A3, ZNF385B, HLA-DMA, SMIM26, DOCK2, CYTH1, PPP1R16B, TOX, DENND5A, TGFBR2, BICC1, PGLS, LAMTOR1, ELMO1, NDUFB5, PARD3, MYLK, OASL, MAP4K4, MAP4K3, SLC38A1, SMAP2, BLTP3B, DHFR, NAP1L4, UQCRQ, NAPA, ADIRF, MAGI3, GSTO1, ERBB4, TNFSF13B, AMBRA1, ANKUB1, NHSL1, HTRA1, STAT4, ADAM17, USP3, GMFG, XRN1, STX16, VPS13D, UQCRB, KANK1, CEMIP2, TMEM50A, BACH1, CEP85L, TXN, AKAP12, SRPX, TOMM7, GALNT17, TUBA1B, EPS8, AGO3, PTPN6, AOPEP, CD82, NINJ1, DICER1, BCL11B, APBB2, METRNL, PHF11, LMO3, SIT1, MXRA8, SERP1, HIVEP3, CCL18, FOXP2, PRDX4, TRIR, SLC22A15, GNG5, TCF4, PDGFD, CCN1, B4GALT1, CAMK4, STX8, ZNHIT1, TRAK1, GSTK1, PBX1, LYST, CCDC102B, VPS54, IQGAP2, NSMCE2, WDR26, GPBP1, SNX9, ANKS1B, HSPB1, SERPINE2, GYG1, PPP2R5E, GPRIN3, LRRC8D, NOVA1, SCN7A, CHCHD2, VAV3, LGALS3, KMT2A, TMEM131L, COMMD10, C19orf53, CPXM1, EXT1, PLSCR1, HLA-E, JPT1, LST1, EEF2, PTMA, CD37, H3-3B, HPCAL1, PSPC1, EEF1D, PEAK1, C3orf52, RAB13, GAB1, TRAPPC2L, DLC1, MTUS1, FMNL2, ABL1, SPARCL1, ETNK1, INVS, RASA1, PPP3R1, RAF1, DOCK10, LAMTOR4, STK3, TNRC6A, UBXN2B, SARAF, RNF145, TAOK3, REEP5, MICAL2, KCNK3, ACTB, LAMC1, LIMCH1, SUMO2, KRTCAP2, ALPK1, IKZF1, AFF4, DYM, RBPMS, SETX, PDE7A, APOC1, SESN1, MYL6, RAP1GAP2, CUTA, PTPRG, TNPO3, WNK1, CALM2, IL6ST, RABGEF1, BBS9, PIK3R1, STT3B, ARHGAP18, CCL4L2, AIF1, GSE1, HSPE1, RNASEK, R3HDM2, BACH2, PLCL1, ERH, ATP5MC2, FER, PTPRM, FOS, C2CD5, TCF12, NCOA3, CIRBP, ATF7IP, DMD, TBK1, SSR2, PDGFRB, ZEB1, SLMAP, STX18, CTSD, BPNT2, SMARCC1, EXOC2, HMGN1, SESTD1, APOE, DBI, CDH6, AHR, ZFAND6, RNGTT, COX4I2, ADRM1, LGALS1, BCL6, ATP5F1C, TRPM7, DENND1B, BIRC6, RBM26, COLEC12, DCXR, STXBP5, RELCH, MAML3, CACNA1C, GASK1B, PDZRN3, PRDM2, SRP14, MAPK10, NR2F2, IFI44, ALDOA, SNX29, OGN, COL4A4, ARHGAP32, KYNU, KIF16B, ARHGEF12, TUFM, N4BP1, SIK3, UAP1, CHD2, MAPK1, MAPK8, TRERF1, HSBP1, LDB3, EMC4, MLLT3, GIGYF2, LIMD2, XPO1, METTL15, CCBE1, NSA2, ATP2A2, COX7C, KAT6A, SOD1, CTSB, MMP2, MTARC2, ITPR2, ALDH1A2, ANKRD36, DNAJC15, OSTC, CD81, STXBP4, RAPGEF1, NICOL1, FOCAD, SF3B5, CTHRC1, FNDC3B, ATP5F1B, ETS1, SSU72, ARHGAP15, PHF20L1, PDE3A, KLF12, MED13L, ARF1, BAX, TMEM135, NPM1, CDKN1A, SMCHD1, AKAP10, TEAD1, ATP5PD, OSCAR, TIMP1, FNIP2, ARMH3, MMRN1, ABCA1, CD2, PTPRD, RNF19A, MLLT10, PIK3CA, NAIP, APBA2, NUCLEOLIN, CCDC85B, LGALS9, PFN1, SELPLG, SAT2, ZSWIM6, KLRC3, FLT3LG, CSNK1A1, PIP4K2A, EEF1B2, RAB8B, FLOT1, WWC2, ZNF37A, PDE7B, DOCK11, CREB5, ANO2, FNDC3A, COX17, MARCHF6, BTBD9, CATSPERB, CHMP2A, MAST4, MS4A6A, S100A8, DDX24, HINT1, VRK2, SCMH1, RTP4, LNPK, HSPA1B, SAMD3, ANXA1, TBL1X, DDX60, UBAC2, MFAP4, TFRC, FBXL17, B4GALT5, RHOF, ARL6IP4, NAMPT, CLEC11A, GNAQ, RSRC1, BBLN, ATRX, EIF3G, DSE, PCBP1, KCNMA1, HSP90AB1, TBC1D22A, ATP5IF1, FOXO3, IGF2R, UBE2V1, NTM, GPBP1L1, FRY, TIAM2, PRDX5, FRMD4A, VDAC2, WDFY3, RBFOX2, SNTG2, RFX3, PDSS2, MSI2, GALNT18, AP3B1, MEF2A, WAC, MBD5, UBR1, ZHX2, PYURF, CTNNA1, SLC41A2, IFI30, USP32, ROS1, ZFC3H1, AGFG1, FBXW11, SMURF1, PIK3R5, CBR1, SLC30A4-AS1, LHFPL6, PLPP1, NDUFB11, SOX5, TET3, ARL6IP5, SLC5A8, MSRB2, PPP2R2A, TPK1, ARHGAP8, GOLM2, TTC17, WIF1, FBXO11, NAV3, VPS13C, TRIP12, CD99, RALGAPA2, JUN, EXOC4, ATP5MG, NHERF1, MICOS13, FABP5, SELENOH, PLCL2, GADD45GIP1, LAP3, GSAP, SUMF1, LRCH3, SFRP2, PDE5A, PRDX1, LILRB4, CTNND1, TNS3, CAVIN3, CMIP, EGFR, APBB1IP, HCLS1, JARID2, SERPINB1, XKR6, HLA-A, S100A13, KCNE1, THBS1, HIVEP2, AGPS, SERF2, MYO1F, HK2, UHRF2, FKBP2, KANSL1, GNG2, JTB, MT1E, PSMA6, PTPRS, PTEN, APP, CEP112, PIK3R3, CYRIA, UTRN, IFNG, CTNNB1, MYL12B, HLA-DPA1, MDH2, PTPRCAP, CEP350, CHST12, LDLRAD3, TBL1XR1, MAGI2, SNX3, LCP2, TANC2, AOAH, NCOA2, ANKS1A, MAN1A1, NUFIP2, WDR70, MGST1, CD74, PNRC1, SLC23A2, RAPH1, FGD4, LAPTM4A, IKZF2, LMO7, ARMC8, NDUFA1, HERC5, DCTN3, INHBA, CTSA, UBE2R2, EBF1, MCF2L2, GPD2, BRAF, HIP1, SELENOM, DARS1, ETV6, AGBL1, TWF2, ADAM10, CCL7, TCF7L1, ACSL3, TLK1, CREM, PPP1CB, TBC1D1, DENND1A, SNU13, UNC5C, UST, GPHN, RAPGEF6, ANKRD11, CFDP1, SKAP2, CCSER1, CALR, NKTR, COG5, PRIM2, SQSTM1, SLC11A2, ARID4B, FN1, SDCCAG8, IL32, S100A9, ASB3, PLAC8, FOXN3, JMJD1C, FNIP1, PLAAT4, RTRAF, UBE4B, ATP6V0E1, SRI, PRKCE, EIF2AK2, SYNE1, RBM8A, CELF1, MYCBP2, PARP4, SORBS2, IGFBP2, NCOR1, FGGY, LAT, TLR4, RAC1, PPP1R15A, STING1, TMEM108, FRMD4B, ANKRD28, CAMK1D, POLR2L, MAPK14, PSMB5, ACP5, UBE3C, VAMP5, PCSK5, SASH1, HLA-B, TTN, APOBEC3A, ARRDC3, CAP1, NOP10, CXCL10, MCU, TMEM165, NARS1, CERS6, GIMAP7, PDLIM5, SH2D2A, ACSL5, PHB1, ZZZ3, SOAT1, CCDC91, PCBP2, HLA-DRB5, RAD50, EFR3A, ZDHHC21, KLRF1, HIF1A, CD247, PLXNC1, TGM2, DNAAF9, ENY2, AHCYL2, PHKB, GPX4, GSK3B, UQCR11, PSMA7, TMA7, COX7B, RAPGEF2, HELZ, LRBA, UBR3, PPIC, DISP1, MDK, RNF13, KLRG1, RBIS, GPATCH8, SERPINA1, DNAJC13, LHFPL2, MS4A4E, NPC2, PSME2, AKAP13, DTNA, DTHD1, BEX3, IFIT3, OSBPL3, JUND, SERPINB9, S100A10, RBPJ, NDUFAB1, SUB1, TMBIM4, ARL15, EPS15, DCAF6, COP1, RASGEF1B, ZNF331, F13A1, ST13, EIF4G3, GBP5, SLC25A3, RCOR1, CALM1, AP2S1, ATP5F1E, ZNF638, NDUFA11, SORT1, ATP6V1F, FILIP1L, TG, EEF1G, HNRNPF, MRPL41, USP13, XPR1, MAP3K2, HLA-DRA, TNS1, ATOSA, P4HA1, MON2, GLDN, STRN, YBX1, CNNM2, CAMK2D, ISG15, CSGALNACT2, FTH1, DENND4C, TAOK1, PPM1K, TGFBR3, PHC3, DISC1, ANKRD44, CD14, ZNF385D, CHCHD10, ITGAL, NDUFS5, OTUB1, RSL24D1, LCORL, GPX3, APRT, IER3, PLA2G5, BRK1, TMEM258, ERO1A, ZNF407, ZMYM4, KDM4B, BNIP3L, PSMB2, HTT, PRKCB, WDR37, FRMD3, WDFY2, SPIRE1, PIK3CB, HUWE1, PTBP3, WDR7, COX8A, RNF167, EVI5, VPS41, LAMC3, VCAN, TENT2, EHMT1, NDUFB10, EXOC6B, STK10, IL1R1, TRPS1, LDHB, LCOR, EGR1, INPP4A, LURAP1L, LGR4, CDC14A, PRDX2, ARL6IP1, IGFBP5, TET2, DEFB1, TRMT112, SPOCK2, CCNH, TPI1, VPS13B, DOCK8, PDGFC, ATRN, PRICKLE2, RNF149, SLIT2, FCN1, STS, SH3BGRL3, ARHGAP26, REV3L, MRPL51, PRORP, CHST15, PBRM1, PELI1, NAV2, GPC6, WASHC4, ATP5MJ, UQCRH, GRN, CEP70, RNF24, HIPK3, ALKBH7, NFAT5, CD109, IRAG1, TMEM14B, SPP1, ISLR, ITFG1, SAP18, IBTK, YPEL3, ZCCHC7, COL18A1, PDCD4, POSTN, SLC35A3, MAPKAP1, LYVE1, CCSER2, PYCARD, PPIB, SPIDR, ZMYM2, KAZN, TPM4, KLRD1, TAGLN2, PSMA4, IER2, UXT, LTBP1, ATP5MC3, PIEZO2, SPATA13, GNA12, TMTC2, UQCRFS1, GNG11, SERPING1, ASAP1, PCED1B, SPOPL, NF1, PDK4, MYL6B, ACTR3, CDK6, TMCC1, RORA, PAPSS2, VPS28, LBH, SLC39A11, MS4A7, VPS8, NDUFS7, HS2ST1, ZEB2, MRPL27, SEM1, AP3S2, NRIP1, H2AJ, CPNE8, SSBP2, JAZF1, EVL, RAB3GAP1, COXFA4L3, TIMP3, CPM, EPB41L2, OPHN1, SYNPO2, PKN2, ASH1L, MEIS1, SMYD3, NDUFA3, HYCC2, QKI, ANKH, AGAP1, MORF4L2, RAP1GDS1, CXCL2, SLC16A7, SEC61G, SEL1L, SCGB3A2, CYBB, SLFN12L, TTC39B, ATP8A1, MECP2, SPG11, TLE4, RGS10, BCAS3, FOXP1, PALS1, AUTS2, TBC1D10C, ARFGEF1, TIMM23B, RSAD2, AFDN, PRKG1, AFF3, ACER3, DOK6, SFMBT2, GPCPD1, SUSD6, HM13, GSN, MOB3B, ITSN2, CACNB2, LAPTM5, FNBP1, SPRING1, SPPL3, RBP1, NDUFB2, MGP, SIPA1L3, KLF6, SMARCA2, TASOR2, BANF1, DAD1, TRA2A, AGO4, BPTF, BST2, ZBTB20, BAZ2B, NFIB, CLTA, CASK, USP53, MAP2K1, CTSK, MIDEAS, SNTB1, ANTXR2, ARID5B, NDUFB7, CCL4, BABAM2, LRRK2, N4BP2L2, UBC, ZNF804A, ARID1B, CLU, HMGN2, FCER1G, KIF26B, CHD1, STAT1, GALNT2, SLC25A37, DYNLL1, HLA-C, ESD, ARLN, GNLY, RAN, WDR1, GAREM1, EIF5A, JAK1, BTBD7, TNXB, SNRPB, MAP3K8, NDUFA12, MACROH2A1, ACTG1, ZNF148, H1-3, NDUFC1, COXFA4, PRELID1, LSAMP, H2AC6, RGS6, CIAO2B, SDK1, HERC2, MX2, RBM47, COTL1, RGS2, PDE1C, SIPA1L2, UBXN1, PHPT1, ATRAID, IMMP2L, PDE1A, FAF1, TNFAIP8, SAMD4A, RAB21, MT2A, NHERF2, NGLY1, STAU2, SFTPB, SLC12A6, ADGRL3, PBXIP1, PLCG2, UBA6, MIMS1, DIAPH1, OSMR, IMP3, F8, ATP6V0B, ST8SIA6, USP25, PTPN12, RYBP, GLG1, CDK17, ATOX1, CD3G, SLC9A9, GAS7, GADD45B, CDH13, KDM2A, PPP1CA, CCNY, TMEM176B, CARD16, PUM2, MAMDC2, ITGB1, GPM6A, NRP1, PPM1B, ACSL1, PFDN2, PSMB1, UBA52, PDS5A, SERPINF1, SEC14L1, H2AZ1, GLIS3, ROCK2, TPM3, ARF5, DNAJB1, GRINA, DYNLT1, RUNX1, IRF7, MYO5A, SMURF2, PDE3B, SNRPD2, SP110, EID1, NCOA1, GNB2, CD38, RREB1, UBE2L6, KMT2E, MYL12A, IFI6, CHSY3, MGAT5, PPP2R2B, NIBAN1, ANXA5, ATP2B1, DSTN, SCAMP2, PRDX6, LRMDA, RABAC1, ROMO1, DOCK1, DUT, CERT1, SND1, PALLD, NME3, TRAF3, OCIAD2, TANK, YAP1, CPQ, TBX2, OAS1, MAP3K5, ATXN2, ADAMTS9, WDR83OS, TBCB, HOOK3, TMEM59, UFC1, UCP2, TXNIP, PGAM1, IGSF6, ZNF292, OXR1, ROBO2, ANKIB1, KIF13A, SAMD9, SHISA5, PAG1, IFI44L, ARHGEF18, ITGB2, ANKRD17, ELL2, NEGR1, BLOC1S1, ITM2A, IFNAR2, PCNX2, CD52, SPRED1, TENM3, FOXO1, RAMP2, PRKCQ, IFT25, RARRES2, THEMIS, NIPBL, NSF, USP47, MARCKSL1, SPAG9, PARD3B, TPRG1, SF3B6, MACROD2, SOS2, COL25A1, CDK19, HIVEP1, GBP4, IFI27, PIAS1, ICAM3, PRKN, TTC28, MVB12B, PDE4B, MEST, WDFY4, SLC25A6, CPD, STAG1, COX5B, SLC8A1, DMBT1, ROCK1, USP9X, CPEB3, PRKCA, FAM107B, AFF2, SEMA3C, KIAA0232, TBC1D8, NEDD9, LPP, EFHD2, SCAND1, ADGRB3, PTK2B, ADNP, CTNNA3, LAMA3, ATF5, XAF1, AFF1, CNOT6L, RBMS1, SLC26A3, SYNGR2, BNC2, PTPRK, CSK, C8orf34, PACSIN2, CXCR3, CEP192, MARCHF7, FYN, FASLG, AAK1, GRB10, BTG1, CLIC4, ATAD2B, ARHGAP21, PSMD8, PID1, TNC, HYCC1, RASGRF2, CTBP2, PARP8, CHST11, SOX6, SAMSN1, ELOB, LMCD1, TIMM8B, COX7A2L, LYN, YWHAB, PDE10A, PXDNL, CXCR6, LY6E, ZDHHC20, PHACTR1, HLA-DPB1, ARID4A, PDIA3, UBE2H, TPT1, LCK, TBX5, BRI3, PHACTR2, PLEKHA5, ANO6, NEDD8, PLTP, BASP1, CYP7B1, FAM13C, INPP4B, AGTPBP1, ARHGAP10, GSTP1, VTI1A, STK17B, MBNL1, CDK13, NABP1, MTHFD1L, CCDC88A, ATR, SLC1A3, ADAM9, BLVRB, SETD5, TMEM117, APOBEC3G, ARPC1B, LUM, UBE2K, BTG2, HEATR5B, USP33, CST7, RNF150, FGF14, MYO9A, ABHD5, PSD3, SLC44A1, NDUFB3, MANBA, TNKS, TBCEL, L3MBTL4, RBMS3, ANKRD22, CLIP4, THOC2, SLC60A2, NBN, VMP1, MS4A4A, DAPK2, EIF3E, FAR1, GUK1, FBXL7, ATP9B, PIKFYVE, TNFAIP6, PPP1R12A, IFITM3, SCFD2, FAM13B, PSMB8, TYMP, USP9Y, TTLL5, RNF111, CD3D, ETS2, IL1RAPL1, PLCB1, ZFHX3, CALHM6, SRSF9, SPI1, STAT5B, ST8SIA1, NBAS, MMP23B, PCOLCE, DOCK5, NOX4, SIK2, SLC25A5, TANC1, CEP170, CENPP, MRC1, CENATAC, CST3, DIP2C, PTGDS, SOCS3, MECOM, STIM1, FCGRT, FCHO2, RNASET2, WWOX, NPTN, GTF3C6, LARGE1, INTS6, LY96, PDE4DIP, TRAPPC8, DUSP1, PTPRC, TMSB10, LAMB1, NEBL, IFITM1, MERTK, TJP2, FCGR1A, DRAP1, TUBA1A, SPOCK1, FPR1, ENPEP, OAS3, GBF1, COX6B1, AKR7A2, USP24, ATM, ABHD2, RANBP17, CHN1, PRR13, PLD1, ABCA10, HIPK2, IRAK3, ADARB2, S100A4, FYB1, APEX1, ARHGEF10, SKP1, SH3BP5, ATP5ME, STEAP1, STK39, CNBP, HOPX, PLEKHG1, RB1, CIB1, ECPAS, CCDC93, LUC7L2, SAT1, UBL5, DENND4A, SGK3, DCLK1, MAP3K1, LRP2, SPCS1, CDH19, RFTN1, SVEP1, NDUFB9, PPIA, SUCLG2, PCDH9, SF3B2, VKORC1, GMDS, ARFGEF2, HNRNPC, SELENOW, ITCH, CPEB4, FAM13A, KMT2C, PACS1, TMEM181, DNAJC5, EIF4A1, ZMIZ1, BICD1, TRAPPC9, HSPA1A, PRKCH, DHX36, ARB2A, DGKD, ATP8B4, MED13, RLF, ATP6V0C, ERC1, PTPN22, NAGK, IRF1, RAB3GAP2, SNX13, OGA, MTSS1, H2AZ2, CALM3, TLK2, ATP5PF, NCEH1, SLC6A6, HERC4, PEBP1, MARCHF1, WWP1, ZAP70, LILRB1, TUBB, AEBP1, EPHA3, ABRACL, HSPD1, VWA8, IL4I1, HEXA, ATP5MF, TXNDC17, POMP, EMP3, HMCN1, GRK3, SERINC5, FAR2, COL6A2, GATAD2B, PCCA, ACSL4, DIAPH2, ENO1, CDKN1C, VIM, HCFC1R1, HNRNPA1, MX1, JAK2, CLEC2D, ABCC9, TOP2B, ARHGEF3, TEC, PICALM, SLC2A3, ACAP2, PTBP2, IFRD1, IRAK2, UBE2I, TSPO, ZBTB16, PITPNC1, PGK1, TAB2, RHOG, EBF2, HLA-DMB, FAM162A, COMMD6, MRTFA, CORO1A, DGKH, VAV1, DMXL1, SCAF8, LTB, ARID2, ADSS2, SLC40A1, EWSR1, WDPCP, PPARG, PSME4, SLC10A7, COPS9, PBX3, SLC25A24, SAMD9L, SHFL, ATP2C1, UBE2W, CDC37, NDUFB1, LYZ, HERC1, C5AR1, H1-10, LNPEP, FXYD5, ZFAND3, OGT

Column: 41591_2024_3354_MOESM9_ESM.xlsx-Nasal_DEGs_COVID_vs_LRTD-gene
Genes (1728): TMCO1, ERN2, NUPR1, SEL1L3, HMGB1, SLC31A1, AGFG1, MCTP2, CFH, TCF7L2, TANC1, RAPGEF6, ATRN, GTF2IRD1, CERT1, CELF2, SRGAP3, TET2, TLK2, CSTB, SLC44A4, CCDC146, ADARB2, NEDD8, MCPH1, ANK3, ABCA13, CALM2, BRAF, RAD51B, RHOBTB3, EPS15, BRWD1, GLTP, LUC7L3, ABCC5, COX8A, JUND, ETS2, CXCL16, TRA2B, DAPK2, COL6A6, CPA4, SNTG2, WDR45B, TACSTD2, ATP8B4, FAR1, STK17A, PRXL2A, NAP1L1, RNF145, COXFA4L3, HCK, UHMK1, TMC5, PRDM1, ACBD6, GBF1, USP32, VPS53, EEIG1, TPR, CAB39, TENT5A, CPEB4, ARID2, BMPR1B, ACACA, AQP9, ANXA1, CORO1A, PHACTR1, SOS2, ADSS2, PADI1, ABHD2, CSNK1G1, PPP1CB, FHIP1A, TRPS1, TTC39B, PCP4L1, KDM4C, ARHGEF3, KDM4B, PKP4, FNBP1, AMOTL2, CLCA4, MALL, CDC42EP3, PSMA7, RHCG, SLK, ZEB2, RNF19A, DAPK1, ZNF207, OVOL2, IQCB1, TSPAN9, AGO3, NGLY1, PDXDC1, ECE1, SOD1, HIVEP2, C3, HNRNPA2B1, ABL1, EVI5, KRAS, PRIM2, GNL3, H1-10, SLC1A5, LNX1, ANPEP, RAB21, KAZN, CYP1B1, EIF1, ARB2A, RAPGEFL1, MSI2, BCL6, DKK1, SRGAP1, FBXO11, MUC16, YTHDC1, NDUFA13, ZNF292, ALOX5AP, SLC15A2, ARID1A, EXOC6B, HSPB1, CNOT4, PRSS23, RALGAPA2, FCGR3A, ABHD17C, LIPH, KHDC4, PTPN12, MIB1, BLVRB, EPS8, CD46, PPP2R5C, SLC60A1, CSNK1A1, ACSL3, NPEPPS, TMCC1, CCND3, ABR, KANSL1, UCP2, MSN, HERC1, PGCKA1, KLHDC10, OLA1, ATP5PD, RIOK3, NHS, GALNT17, MAOA, PROK2, ELOVL5, SNRNP40, UACA, MAP3K2, MAPK10, TYW1, IPCEF1, SLC35F1, FMN1, JAK2, UBC, TOM1, LCN2, ADAM9, MX1, IRAK2, GNE, PDZD2, ZFAND6, TRIM2, PARD3B, ADH1C, SH3D19, UBL5, MDK, XPO1, PRF1, LAMC2, TGFBR3, MAP3K5, ALDH2, RNASE1, CA12, ERC1, NCF1, MORF4L2, BRD4, ATP6V1C2, HYCC2, DOCK4, DENND1B, GRAMD1B, UBE2R2, DIP2C, PPP6R2, PLEKHA7, COX7B, EIF4G2, CAMKMT, TMSB4X, PPARG, MAP3K13, TBC1D8, ZNFX1, LRBA, ATP5ME, NPC1, ARF6, ARK2N, GATAD2A, C6orf62, TRAF1, IL18RAP, COG5, SYTL2, ARPC1B, CDC42BPA, CLDN4, BHLHE40, ENO1, TMPRSS4, MAPK6, GNG5, PMAIP1, NELFE, RBIS, EPHA4, DSG3, GSTA1, H2AC6, MAD1L1, MACC1, ZBTB16, NFKBIZ, KDM2A, DSE, KRT6A, MZT2A, FHIT, SETX, AGR2, SERF2, TMEM117, SMG7, MAPKAPK2, UQCRH, LMO4, TRIO, ARG1, ANKRD13C, TTLL5, SOS1, NT5C2, UQCR11, MAX, ATP6V1G1, HSPA1A, PPP6C, CHL1, POF1B, ADGRG3, RESF1, SPRR2D, TJP3, TTC17, HMGA1, IRS2, ADAM10, KLF5, MAP4K4, PPP1R14C, REPS1, YPEL5, PPP2R5E, GPHN, SLAMF1, TFF1, GBP5, SBDS, YBX1, ATP11B, DEFB1, ABLIM1, SNRPG, TMEM178B, LAMB3, COP1, TMEM45B, GRIK2, LGALS1, CP, TJP2, KLHL24, GPAT3, IRF2BP2, SLC12A6, CDH26, MRC1, ATP9B, ARHGEF10L, MAP2K1, RAB27B, SMG6, PDE4B, HNRNPAB, ARHGAP10, POM121, ARHGEF28, STAT1, CYRIB, LARP4B, CD44, MLLT10, USP25, CDC42, COX5A, SNX29, TIMP3, SKIL, FOSB, AOPEP, ANKRD13A, CYFIP2, KLHL2, LIFR, HCST, SYNE2, SYK, ATG2A, LAPTM5, LRRFIP2, RELN, PPP1R13B, ITGAV, ERGIC1, STX8, NPLOC4, MDM4, C19orf33, OAZ1, IL33, STAU2, BNIP3L, PSME2, RNF13, UBE2H, MTSS1, TMA7, IQGAP2, TMPRSS2, MGST1, NUCB2, ERRFI1, DCBLD2, ATG5, CRYM, CSTA, ATP6V0A1, TCERG1, ATP2A2, ARID1B, HLA-DQB1, NOS1AP, SUCLA2, CCL5, LRMDA, EEF1A1, RNGTT, LCOR, TSC22D3, HEXA, KDELR1, RNF213, ARL4D, S100A12, SESTD1, FAM13A, PFN1, BMPR2, NUCLEOLIN, ZDHHC21, CRACR2A, IL4R, AFTPH, DHRS9, EIF2S2, KRT4, FAM222B, GABRP, DPH6, KLF10, NPAS2, FGFBP1, TEAD1, EIF5, CD38, MAP2K4, LMAN1, HSP90AA1, RSAD2, PDK1, ATP5MF, AQP5, GIMAP4, QKI, MRTFA, BSG, TLE5, ANKLE2, FKBP5, LAMP2, TMEM33, CD55, BCAR3, FAF1, RIN2, SPHK1, PUDP, P3H2, PCSK5, DLG5, HEBP2, SGMS1, OSBPL3, MYH9, ATXN2L, IL32, RAP1A, MARK1, ADGRE2, SH3BGRL, GSTK1, ABCC4, CACUL1, RALGAPA1, WWOX, MRTFB, PCNX2, HSPE1, MYO1D, ZBTB20, ARHGAP32, NDUFC2, MGAT1, MED13L, MYOF, HIGD2A, TMEM59, CTSB, PTPRJ, NDUFB4, RAPGEF2, HNRNPDL, CYP2F1, PTPRM, ABTB3, KIF13B, STRAP, NQO1, BZW1, ATP2B4, QTMAN, ARFGEF1, BPTF, RACK1, STK17B, ARL4A, PABPC4, FAM3B, VPS8, HNRNPA3, TNFSF10, GK5, SQOR, TRIM33, SLC4A7, EPAS1, SPATS2L, ATM, LGR4, RASSF2, ULK4, STXBP6, USP9X, OAS1, GNLY, PPHLN1, LPP, LYPD6B, DIP2B, KRT7, KIAA1671, CCL7, SLC37A1, SEC61G, ALDH1A3, CCDC50, CNBP, AKR1C3, EIF4A3, FBXL13, SH2D4A, GOLGA2, CD74, ICAM1, IVNS1ABP, TSPAN1, CYP4B1, RAB28, PHF3, HPGD, NCOA4, NOL10, MYL12B, CACNA1D, MGAT5, PILRA, SIK3, SLC38A9, PIK3C2B, ATP6V0C, PSD3, BMAL2, GAB2, SLC25A5, FGFR2, SSR4, STK39, CSRNP1, ME1, MACO1, WDFY3, DNAJA1, LITAF, HLA-DRA, MAP4K3, HOOK3, MAN1C1, SH3PXD2A, TFCP2L1, ANTXR2, DGKA, HELZ, GSR, NF1, TXN, ATOSA, MRPL51, SPPL3, MAL2, RALBP1, TUBA4A, JMJD1C, MGST3, TAF3, POMP, CD81, PNRC1, UBA6, NUCKS1, SEMA4B, FCRL3, CLEC7A, NFAT5, PPP3CA, PELI2, MUC5AC, LYPD2, WDR59, RAI14, SPRR3, DLG1, LARGE1, ASCC3, COXFA4, TAB2, GALNT13, PLIN2, EYA1, ETV6, CSNK2A1, IFITM2, LIMCH1, SLC20A2, TNKS, MECOM, RABGAP1, SRRM2, CHCHD10, FBXW7, RB1CC1, ATP5MK, TNKS2, RNF149, MET, ZNF326, CFL1, YAP1, GADD45A, HINT1, SSH2, AFF1, TRPV4, ERO1A, FOXO3, ABL2, APOC1, USP48, CLIC1, ZMYND8, PHLPP1, TMSB10, PRDX1, KCNK1, CDYL, MAP2K3, CHCHD2, TMEM71, TSPAN13, BACE2, BTAF1, FOSL1, XBP1, FMO3, SUSD6, DYNC2LI1, CLDN1, MAP3K4, ZNF407, MT1E, MYO1B, OAT, NDUFA1, KIF21A, ARHGAP26, RLF, PTPRT, ARFGEF2, UQCRQ, NRF1, SEC22A, IGF1R, EIF5A, IFITM3, IL1R2, ASAP1, MYL12A, CNOT10, FER1L6, EIF1AX, OSMR, RAB1A, CLU, C12orf57, PRSS12, TANC2, FAM107B, EPB41, HDAC7, TCF12, ZFAND3, CDKAL1, BTBD10, TBL1XR1, GADD45B, NKG7, LAMTOR5, TXNIP, S100A16, ADM, COX7C, ATP13A5, SCFD2, ARHGAP30, SMYD3, ATXN1, H2AJ, EMP3, CFLAR, KGD4, PHKB, CLEC2B, THSD7A, S100A10, TMCO4, PTPRE, ERBB3, SLCO3A1, TUBB4B, THBS1, RGS6, ITGB8, PATJ, CDC42SE2, SRPK2, IFNG, SGPP2, LARS1, SIPA1L1, HIBCH, CD58, ZNF782, GPX2, TPM4, PPM1H, MDGA1, ODR4, SOX4, WRN, TCEA3, RABGAP1L, TREM1, SH3GLB1, WDR20, LUC7L2, AKAP13, JUNB, H1-4, DNM2, CTNNB1, CHFR, RIT1, PGD, GLS, MARK3, PHF20L1, ABCC1, BTG1, CMTM6, ELOB, DYNLL1, NDUFS8, PELI1, NACA, H3-3B, GJB3, CLTB, KCMF1, PRMT2, EPS15L1, MPRIP, CDKN1A, MEIS1, SERPINB4, IPPK, VPS45, TAOK3, CLEC5A, NUP58, MAN2A1, CCSER1, VMP1, S100A8, MYDGF, AGAP1, TRAF3, S100A4, CALR, KCNJ15, EHF, PPP2CB, XRN1, SDK1, TNFRSF12A, NHSL1, ASS1, ETFB, CDK13, ASAP2, XDH, NUP107, PRDX5, GGT7, CCNY, PFKFB3, KLF6, SHB, TPST1, PITPNC1, MON2, SKAP2, R3HDM1, MEIS2, PPIB, FAM135A, FAT1, GULP1, HNRNPU, PPDPF, IER2, SDC4, EPN2, ZNF718, HERC4, HTT, UMAD1, ZNF586, PGM2L1, NAMPT, ACTR3, CHD2, PKM, MBOAT7, MXD1, CXCL8, OSBPL10, FYB2, CARD8, ARL6IP4, ABCD3, CYTIP, MINDY2, SMAD3, EPHA2, ARF1, ARHGAP24, SLC9A8, LYN, DENND2C, CD109, RANBP2, DDIT4, UBR2, AKR1B10, GDF15, RBM6, FRMD6, HSBP1, NTN4, PTPRG, NSRP1, MYO5C, FBXL17, CELSR1, CLASP2, HMBOX1, ATP1A1, GOLGB1, MYO1E, NFE2L2, SOWAHC, SNX9, TXK, POLA1, UBB, MAP3K8, MIF, SORBS2, PHEX, DYNLT1, CASZ1, CMTM4, CXCL5, KRT13, SOX5, SLC71A2, HNRNPK, BABAM2, UBE2D3, ABHD5, HLA-A, PCNX1, LGALS3, RBM47, UBE2W, SLC7A11, SMG1, PHF14, CACNB4, ATP5IF1, ARHGAP5, RBMS2, APOL2, CHMP3, TMEM258, IFNGR1, SEC24B, DRAM1, RBM26, PPARD, PAN3, PPIA, GZMA, VTI1A, SOX2, NFKB1, TMEM116, TPT1, CRIP1, TUBB, SLC45A4, CYTH1, P4HA1, CEBPD, C11orf58, ADGRF1, HIVEP1, KYNU, P4HB, TMEM165, BBLN, PRKAR2A, SPIRE1, EGR1, H2BC5, WWC1, SDC1, H1-2, RBM3, ATP6V1B2, TASP1, CAMK1D, UBA52, DRAP1, NUMB, ZBTB7A, DUOXA2, PNN, PLEKHG1, PTK2, TBC1D22A, AREL1, TNRC18, PTPN3, ARLN, NIBAN1, GRB10, ATP5MJ, PPFIA1, RCOR1, CPQ, ADIRF, GIPC1, PHLDA2, OST4, IBTK, MBOAT1, PSCA, CD99, MTOR, SAMHD1, KIF13A, FOSL2, EVA1C, DOCK5, LDLR, MYADM, MUC4, TMEM106B, CYBA, GNA13, ITGAX, MTHFD2L, HYCC1, RHOA, EFNA1, SLC6A14, HSPA5, NDUFS6, PPP4R1, BID, SAMD4A, SYNJ2, MBOAT2, NDUFB10, PARD3, MT2A, ID1, PAIP2, SLMAP, EHD1, LY6D, PTPN2, SH3KBP1, CD2AP, FOXN3, IFI27, VPS50, IGSF6, FLNA, PERP, PHLDA1, SLC26A3, CCDC88C, TLE3, SPRR2A, ARMH3, USP24, STS, PEBP1, AQP3, KPNA1, PIR, GBE1, UGCG, ADH7, FBXL20, SLPI, ITGB2, ATG7, ADD3, ANKRD36B, MZT2B, SLC4A4, NAV3, PACSIN2, TNFAIP2, DPYD, PTPRK, SNAPC3, RBMX, NBEAL1, HOMER2, L3MBTL4, TMCC3, PDLIM5, CALM1, ADAM17, POLR2J3, DNAAF9, TMEM41B, CD52, GZMH, TYMP, ITFG1, ALDH3A1, ARPC5, SRP14, WSB1, VOPP1, SLFN5, ZNF638, RARRES1, CREBBP, NTN1, STX3, SESN2, SEC13, NFIA, ST6GALNAC1, STX11, DUSP1, ATAD2, MAP3K1, EHBP1, GSK3B, RUNX2, N4BP1, APOL6, FMNL1, REPS2, RUBCNL, CUX1, SORL1, UXS1, NDRG1, EYA2, LCP2, UBE2E2, HES1, EHMT1, CTSH, SCGB3A1, NARS1, NSA2, ROMO1, MBP, SPIDR, SRSF3, FRS2, MYO9B, DENND5A, MYH14, TPI1, MAGI3, EIF2AK3, EEF1B2, TNRC6B, ATP5F1B, ATP13A3, CAMK2D, KIAA1328, H3-3A, STK4, SMURF1, ADAMTS9, TES, CD7, CLINT1, ALCAM, GNAQ, ADK, CDR2, RGS20, SEMA3A, ATP2B1, MCC, RND3, USP15, PITX1, HIPK2, KRTCAP2, S100A2, RELCH, EMP1, DMXL1, ZSWIM6, CHKA, TMEM87A, TM9SF3, TXNDC17, GUK1, SET, TMTC1, VIM, TKT, S100A14, BCAS3, NBEA, PARP14, EYA4, NUBPL, ABCA1, USP53, METTL15, FOXO1, SRI, ELAPOR1, COX6B1, OSBPL2, RREB1, PLCE1, MYO6, SLC43A2, RANBP17, CST3, CBX3, SCIN, ATP5F1E, GSN, B2M, SLC25A25, GMDS, ARIH1, EFNA5, KDM6A, ELL2, VPS13D, GAN, FOXP1, RHOB, TMEM87B, DHX15, MAST4, NINJ1, EPB41L4A, PDE4D, KRT19, PHACTR2, BAZ2B, NAA25, SBF2, ZNF431, SLC25A6, AMBRA1, IGFBP3, DNAJB1, SLC5A8, UQCC1, CARMIL1, PARG, TSC22D2, RARB, FMO2, ARHGDIB, ARAP2, MEF2A, NDUFA7, RAB7A, RUNX1, TSPO, ATP6V0E1, RAB11FIP1, SERPINB3, STIM1, NDUFS5, KRT23, FCGBP, PTK2B, NTS, STAG1, ALPL, KATNBL1, GTF2B, LDHA, TMPRSS11E, FLNB, RMND5A, PTMA, CHPT1, RYBP, CHMP4B, OXSR1, SPRR1B, LSAMP, HK2, TMPRSS11D, RBFOX1, MIDN, FCHO2, WAC, PSEN1, NEDD9, MKLN1, RAPGEF5, SETD5, ZNF428, KRT17, HMGB2, FGD4, AKR1C2, GSTCD, PDS5A, IRF1, THRB, PRELID1, VPS13B, EIF3K, AREG, SKI, ACER3, SEM1, INO80, CLEC16A, UBAP1, GZMB, UTY, NXN, TMEM14C, ANKDD1A, NME2, FNIP2, GPATCH8, STK38, ZEB1, EFNB2, NDUFB8, GLUL, ZFP36, ITGA2, FOXQ1, STK3, HLA-B, TRA2A, ZFC3H1, NDUFA12, PDE8A, NPM1, KDM3A, NR3C2, ZMPSTE24, KDM5B, ADAM28, BTF3, SERINC5, ZCCHC7, CRIM1, HSPA8, SH3BP5, TRIP12, SH3PXD2B, PDCD4, SOCS3, DTNB, DGKH, GCHFR, ALDH1A1, NEBL, SOD2, APOL1, HLA-F, DRC4, PIAS1, FABP5, ATP5PO, MAML3, TNPO1, TMEM158, IKZF2, CXCL17, ARHGAP21, WDR70, PAM, CORO1C, SCFD1, CHST9, IER3, TAGLN2, VAV2, FMNL2, GRIP1, SRGN, CTSW, USP54, HOMER1, CLCA2, GALNT2, CMIP, MED13, ELF2, PTAR1, IL6R, GNB1, WWC2, HECTD1, TUT7, WTAP, CELF1, CES1, PMEPA1, RTN4, KMT2C, CADPS2, ST6GAL1, ST13, MUC20, RASA2, GALNT1, SMIM22, GALNT4, PIAS2, S100A11, PPCDC, PLCB4, DHRSX, ATAD2B, GRHL1, RIMS1, AVL9, RANBP9, CNN2, USP6NL, IDO1, GPSM3, POR, DIAPH2, POLR2L, C6orf132, ASH1L, FTL, TFF3, DBI, CTNNBL1, FBXL5, LMTK2, NCOA3, FUT2, SLC22A23, WDR26, HSP90B1, ZFY, ACYP2, RAN, CEMIP2, PLXNC1, VMO1, GIGYF2, HLA-DRB1, LPCAT1, FTH1, TFRC, DYRK1A, KRT8, HSPD1, GSTO1, TSPAN14, LPAR6, TSHZ2, ZFP36L2, TMTC2, BIRC6, CERS6, COX6C, FBXO28, SERBP1, TTLL3, IGF2BP2, PDE10A, COPS9, CD63, AFG2A, MECP2, CDK19, LY6E, SH3BGRL3, SAMSN1, ARHGEF18, DAZAP2, IFI16, COBLL1, CTSS, PARK7, PLAAT4, TRAPPC9, DAD1, NECTIN4, SCNN1B, LMO7, DROSHA, UBAP2, ZMYM2, RRBP1, CHD7, UQCRB, RALGAPB, VPS41, IREB2, EXT1, PDIA3, IFITM10, RALGPS2, SENP5, TALDO1, ZFP36L1, SPNS2, ERBIN, HECTD4, ESYT2, SVIL, SNX13, MCU, RNF144B, TRPM7, IRAK3, NBAS, DDT, HECA, PLEKHA1, HMGB3, ANXA5, KIF1B, MACF1, DSTN, SQSTM1, JUN, DSCAM, UBAC2, TCF7L1, UBR3, FNDC3A, NEDD4L, ZC3H6, CPEB3, OPA1, CD82, CMYA5, S100P, HIPK3, ZNF83, PTMS, ATP5F1D, PPP3R1, PLCG2, MAP4K5, FPR1, ACTB, KRT18, SAMD12, PLAC8, BLCAP, CHIC2, THSD4, ENSA, ALOX15, COX5B, TMEM140, GSTP1, CD9, BASP1, PCDH7, MID1, MAGI1, GCLC, BTRC, H4C3, FDFT1, INTS6, PIK3R3, RAB25, ZNF654, SREBF2, NIBAN2, PIP5K1A, TIMP1, PLAUR, BIRC3, CST7, MED15, ATF6, PTGS2, BTBD9, FXYD3, PUM2, AKR1A1, PLEKHA5, EDF1, IRF2, LCP1, CIB1, RTKN2, LMBRD1, KIAA1217, ZCCHC2, SLURP2, ITM2B, PROSER2, LYZ, AP3B1, RAC2, CTNND1, TNFAIP3, ELF3, FAU, VAMP8, CTSC, PTPRN2, ITCH, SSBP2, USP34, RNMT, SRSF4, RAPGEF1, DUOX2, EIF4G3, CXCR4, SBNO2, UGP2, RTTN, HSP90AB1, SMCHD1, PIK3R5, AGO2, SIRPA, KDM6B, ATP5PF, TNS1, CYB5A, STK24, STXBP5, LIMK2, CDC14B, GRHL2, TAF13, GPD2, RERE, ANKRD17, CEBPB, GOLPH3, FNDC3B, SH3RF1, DERA, LARP4, F3, NR6A1, PRDX2, EEF2, HCLS1, SFN, CDC42SE1, KIF1C, MYO5B, RGS17, GAREM1, RABGEF1, SERPINA3, MPV17L, PSMC1, SGK3, PIK3C3, PFDN5, DOCK11, KLF4, NR3C1, VWA8, FER, BMPR1A, NDUFB7, CBLC, VPS37B, GPT2, NOS2, VRK2, B3GNT5, LIMA1, PPP1R15A, IQSEC1, DENND1A, MAP2K5, ANKRD36, SASH1, COX4I1, SNRPD2, FNIP1, RBPMS, CTSD, RNF24, ATP5MC3, HSBP1L1, UPP1, ALPK1, TRIB1, ANKRD12, AHI1, ODC1, SELENOW, EXOC4, SCEL, ATP10B, RDH10, TBC1D15, RNF130, PGS1, SKP1, EYA3, ARL15, PTP4A2, MAML2, SNX3, PARP8, BAIAP2L1, PSME1, UGT2A1, PAWR, PPP1R18, UST, MUC1, DENND2B, GAK, GPM6A, PLAT, GLUD1, MYC, TNFRSF1B, RASAL2, ZNF148, HLA-DPB1, MTHFD1L, IL2RG, UPK1B, CAST, CFB, MCL1, FRYL, SCNN1A, CBLB, COX6A1, LAMA3, WWP2, SLC22A15, ZNF644, S100A9, DYNC1I2, TENT2, NFKBIA, JARID2, SLC26A2, PLEKHB2, B4GALT5, UBE3C, CLOCK, DDX5, ACTG1, SELENOH, AKR1C1, TBC1D5, SLAMF7, CAPN13, KDM7A, ITPR2, COX7A2, RAB6A, PLEK, CYTH4, ASRGL1, MYL6, DIAPH1, GAPDH, S100A6, STRN, IL1RN, TAF10, N4BP2L2, PSTPIP2, SLC2A3, GOLGA4, RILPL2, TACC2, VAV1, SLC11A1, ATXN7, SAT1, ANKRD36C, HLA-C, WFDC2, NSMCE2
